Gene lists read by software from the paper's tables and supplementary files (Rummagene). Names were converted to human gene symbols, whatever the organism studied; row order is not kept.

Genes (5): CXCL6 HPRT1 IL6 CXCL1 CXCL8
Column: mv-v17-53.nxml--Name
Caption: The ten most strongly up- and down-regulated genes are shown in Table 2 and **Table 3**  Top 10 down-regulated genes in HTFs after hCTGF stimulationPDGFDOGNOMDCCRL1SOX4MGPRASSF2SEPP1ADH1BMAFB

Genes (9): MGP ADH1B OGN PDGFD SELENOP MAFB RASSF2 OMD SOX4
Column: mv-v17-53.nxml--Gene_symbol
Caption: The ten most strongly up- and down-regulated genes are shown in Table 2 and **Table 3**  Top 10 down-regulated genes in HTFs after hCTGF stimulationPDGFDOGNOMDCCRL1SOX4MGPRASSF2SEPP1ADH1BMAFB

Paper: PMC3021567
